Gene lists read by software from the paper's tables and supplementary files (Rummagene). Names were converted to human gene symbols, whatever the organism studied; row order is not kept.

Genes (7): KLB, RSPO3, CTRB2, ROR1, UGT1A1, ABO, UGT1A6
Column: goaf057.nxml-Table_1-Gene

Genes (5): UGT1A6, CTRB2, RSPO3, UGT1A1, ROR1
Column: goaf057.nxml-Table_1-Protein_name

Paper: PMC12371523
